Paper: PMC9234692
Source: Rummagene, which extracts columns of genes from supplementary tables. Genes are given as human symbols even where the study used another organism, and not in the table's order.

Column: fmolb-09-927549.nxml--Sponge_miRNAs
Caption: functions of lncRNA–miRNA interactions in various cell types involved in chronic inflammatory airway diseases. **Table 1**  The crosstalk of lncRNA-miRNA-mRNA in COPD and asthmamiR-181a-5pNF-κBHIF3AIL-13FBXO11EGR3DUSP6PTENIGF1PHLPP2Notch1BRD4BCL2L11miR-143-3pRORγtB7-H3CTLA4PI3K/Akt/MtorBDNFRyR2SLC26A2E2F3FGF1SMURF2HMGB1Eif4E/AktPTEN/PI3K/AktPTEN/AktJAK2β-catenin
Genes (19): IGF1 PHLPP2 EGR3 HMGB1 DUSP6 E2F3 SLC26A2 CD276 PTEN FGF1 SMURF2 BDNF JAK2 FBXO11 BCL2L11 IL13 HIF3A BRD4 CTLA4
